Gene lists read by software from the paper's tables and supplementary files (Rummagene). Names were converted to human gene symbols, whatever the organism studied; row order is not kept.

Genes (188): TRAF1, ARHGEF3, PALM2AKAP2, NCOA7, SACK1B, COL1A1, MYEOV, AHNAK, ANXA1, PCDH20, DIO3, DKK1, BCAR1, FIBCD1, SDC1, ITGA6, GBE1, RTN4RL1, AMPD3, AVPI1, EPSTI1, STK38L, CALD1, WNT5A, FXYD7, LURAP1L, NTN1, BPGM, FSTL3, CCND1, SCG2, CDKN1B, GALNT18, PPP1R9B, FOXP1, USP2, GPAT3, SPOCK1, KCNJ12, KRTAP2-3, NDST1, EPHA5, MRC2, EMP1, TM4SF18, LMCD1, NUAK1, IGFL3, NAMPT, SIK1, KCNK3, SIM1, LPAR1, OLFML2B, PCDH17, RGCC, ARG2, ABTB2, DACT1, PLAUR, PRSS35, SKIL, NREP, CTSL, SLC2A12, UBE2H, SPSB1, TGFBR3, HMCN1, EVI2A, LIMS1, IER3, TRABD2A, CCN1, CHAC1, IFIT3, GDF6, RITA1, UGCG, VAV2, HTR1D, GADD45B, AK4, CHST11, COL6A3, TBC1D8, HAS2, LUZP1, TAGLN, ARID5B, DCBLD1, HMGCS1, TNFRSF11B, SRGN, KCTD11, ZSWIM4, TM4SF1, PEG10, THBS1, PLXNA2, STC1, IGFBP4, EPHA3, MAP3K7CL, AKR1C3, LIMS3, PLAU, PLOD2, XDH, FSTL1, RAB27B, EPHA4, ESM1, C1R, GDNF, PLPP3, TNFRSF12A, PHLDA1, CYP1B1, FOXO1, MSMO1, PTGFR, TPM1, PDGFB, PCDH1, SIRPG, FST, LAYN, SPATA13, COL13A1, HES6, GSDMC, FGF1, ENOX1, SLC14A1, SLC25A37, ADORA2B, PTGER2, NET1, CBLN2, IVNS1ABP, WNT5B, PLA2G4A, ID1, ETV4, DSE, INHBA, SSBP2, CD200, KYNU, PDLIM7, VAV3, PKDCC, NTN4, MATN2, C11orf86, CD46, CHRNA9, PCDH7, NPTX1, MYB, FAM43A, PKIA, MARCKS, EDN1, SLITRK6, FSTL5, MID1, COL8A1, STC2, CHMP1B, PHLDB2, PGF, KCNG1, VDR, CPA4, TENT5A, SPRY4, FZD4, CCN2, ARSJ, SNED1, PIK3IP1, IER5, IFIT1, SLC2A3, CAT, ADGRG1
Column: 41598_2021_94514_MOESM4_ESM.xls-Sheet0-Unnamed_5
Caption: potential miRNA–mRNA regulatory networks triggered by TGFβ in TNBC, we performed miRNA sequencing in BT-5**4**  Supplementary Table S4

Genes (184): CHST11, IVNS1ABP, ETV4, ARG2, PHLDB2, BCAR1, TAGLN, PCDH17, VAV2, SCG2, C1R, NTN1, PALM2AKAP2, CBLN2, SPRY4, PCDH20, NDST1, INHBA, AKR1C3, PKIA, FGF1, SLC25A37, KCNJ12, PTGER2, PLOD2, IGFBP4, COL6A3, MATN2, STK38L, STC2, WNT5B, CDKN1B, KCTD11, TPM1, MARCKS, TENT5A, SLC14A1, SPATA13, COL13A1, AVPI1, NCOA7, DACT1, COL1A1, NET1, PPP1R9B, GBE1, IGFL3, EPHA3, GADD45B, VDR, SPSB1, EPHA5, IFIT1, SIM1, GPAT3, PLAU, CPA4, XDH, MYEOV, SDC1, AMPD3, PIK3IP1, C11orf86, EMP1, ADGRG1, EPHA4, RAB27B, SLC2A3, IER5, EVI2A, PHLDA1, TBC1D8, VAV3, FSTL5, HMGCS1, MYB, FZD4, ANXA1, IFIT3, MRC2, MSMO1, FST, PLA2G4A, DKK1, PTGFR, CCN2, SLITRK6, UGCG, PLXNA2, EPSTI1, TNFRSF11B, ADORA2B, LIMS1, CD46, CHMP1B, CCND1, COL8A1, KCNG1, CCN1, LPAR1, NPTX1, SACK1B, THBS1, PDLIM7, NUAK1, FSTL3, CHRNA9, CYP1B1, PEG10, PKDCC, KCNK3, ITGA6, AK4, TGFBR3, PCDH7, TRABD2A, ZSWIM4, OLFML2B, GDNF, FSTL1, LMCD1, RTN4RL1, SRGN, NTN4, MID1, GSDMC, IER3, TM4SF18, CHAC1, FXYD7, EDN1, SSBP2, TRAF1, GALNT18, HAS2, DSE, MAP3K7CL, SLC2A12, ARID5B, LURAP1L, HTR1D, CTSL, ABTB2, GDF6, FOXP1, STC1, ENOX1, UBE2H, USP2, SPOCK1, HES6, SKIL, FAM43A, SIRPG, PDGFB, PGF, LUZP1, TNFRSF12A, ARSJ, FOXO1, HMCN1, PLAUR, AHNAK, RITA1, CALD1, CD200, CAT, TM4SF1, RGCC, PLPP3, FIBCD1, DCBLD1, WNT5A, ESM1, KYNU, NREP, SNED1, PRSS35, ARHGEF3, LAYN, PCDH1, DIO3, BPGM, NAMPT
Column: 41598_2021_94514_MOESM4_ESM.xls-Sheet0-Unnamed_6
Caption: potential miRNA–mRNA regulatory networks triggered by TGFβ in TNBC, we performed miRNA sequencing in BT-5**4**  Supplementary Table S4

Genes (123): GPRC5A, GADD45B, SPHK1, ADTRP, EFR3B, FERMT1, FOXP1, CAMK2D, NRP2, OLFML2A, VEPH1, P4HA3, FN1, CDK15, FIBCD1, CYP1B1, COL16A1, TUBA4A, SEMA7A, ATOH8, TIPE3, ANXA8, SDC1, ARHGAP29, ITGA2, EVA1C, CPA4, HECW2, WNT5B, HPSE, EMP1, FSTL3, BPGM, MYOF, EPHB2, COL6A3, FAP, PEG10, SMAD7, MATN3, CSF1, PDGFB, ANGPTL4, BHLHE40, RAB27B, TAGLN, SLC2A12, KRTAP2-3, LMCD1, SNAI1, C11orf86, PTHLH, MMP14, MATN2, MYO10, MBP, ADAM19, TSGA10IP, IFIT3, TGFBI, CEBPD, CABLES1, TBC1D2B, LTBP2, COL8A1, ADRB2, KYNU, PIK3IP1, ADORA2A, ADORA2B, CMTM3, LY6K, AVPI1, STRA6, TBC1D8, COL1A1, SCG2, LAYN, KCTD11, RHOB, S100A4, FZD7, PDLIM7, TPM1, PGM2L1, EVI2B, LIMS2, ESM1, C1R, NTN4, NNMT, CNKSR3, SLC26A2, PIK3CD, AMIGO2, GPAT3, LFNG, NMT2, HES1, PMEPA1, SH3TC2, PLXNA2, S100A3, THRB, CDKN1A, PLPP3, SGCA, UGCG, LPAR1, FOXS1, SKIL, IL1R1, DRC10, CGB8, NET1, EVI2A, PDE7B, COL13A1, IFIT2, PLAU, PCDH1, COL7A1, FBXO32
Column: 41598_2021_94514_MOESM1_ESM.xlsx-Sheet1-Supplementary_table_1_Common_differentially_expressed_protein_coding_genes_in_BT-549_and_MDA-MB-231_cells_treated_with_TGFB1_or_SB431542
Caption: commonly regulated genes by TGFβ signaling, we compared the mRNA profile of BT-549 and MDA-MB-23**1**  Supplementary Table S1

Genes (135): MYOF, EVA1C, RHOB, CYP1B1, LY6K, S100A4, EMP1, COL16A1, SLC26A2, H2BC12L, SEMA7A, PDLIM7, EFR3B, COL7A1, HES1, CGB8, EPHB2, NNMT, AVPI1, ADAM19, S100A3, ATOH8, SMAD7, FIBCD1, LIMS2, KCTD11, FZD7, LPAR1, MATN2, KYNU, EVI2A, ESM1, PIK3CD, PLAU, TBC1D2B, CPA4, SPHK1, BPGM, IFIT2, CAV1, IGFBP4, TAGLN, COL8A1, PGM2L1, PMEPA1, OLFML2A, GPAT3, CMTM3, NTN4, UGCG, P4HA3, COL13A1, WNT5B, IFIT3, ANGPTL4, NCOA7, NMT2, NRP2, LTBP2, TGFBI, LHB, MATN3, CABLES1, SH3TC2, GPRC5A, ADORA2A, MMP14, HIC1, FAP, PLXNA2, SHANK3, ADTRP, CDC42EP3, SCG2, ARHGAP29, ADRB2, HECW2, SLC2A12, IL1R1, GADD45B, CSF1, DRC10, BHLHE40, TPM1, STRA6, FOXP1, TBC1D8, PCDH1, TSGA10IP, FOXS1, CDKN1A, C1R, PLPP3, NET1, VEPH1, ITGA2, PEG10, TIPE3, PDE7B, SKIL, ARID5B, CNKSR3, FBXO32, COL6A3, SNAI1, FERMT1, LMCD1, PDGFB, ANXA8, CDK15, THRB, EVI2B, MYO10, TUBA4A, RGPD5, LFNG, POLM, COL1A1, C11orf86, PTHLH, AMIGO2, PIK3IP1, LAYN, FSTL3, HPSE, RAB27B, SGCA, BMP4, CEBPD, KRTAP2-3, FN1, CAMK2D, MBP, SDC1, ADORA2B
Column: 41598_2021_94514_MOESM1_ESM.xlsx-Sheet2-125_common_elements_in_List_1_and_List_2
Caption: commonly regulated genes by TGFβ signaling, we compared the mRNA profile of BT-549 and MDA-MB-23**1**  Supplementary Table S1

Genes (182): EREG, GPA33, JUNB, LPAR1, LYPD6B, CABLES1, FBXO32, FRMD6, RARRES2, MARCHF4, MAP3K1, USP43, IL11, SLC26A2, EPHB2, PIK3IP1, SMURF2, ID3, SERTAD2, AGFG2, FCMR, NT5E, PGM2L1, OLFML2A, RRAD, COL5A1, RAB27B, SLC43A3, PPP1R14B, NGFR, KLF15, DDIT4, UCN2, AIF1L, FURIN, HLA-DRB5, SKIL, CRISPLD2, HLA-DRB1, FOXS1, MYO10, PDGFA, PTGES, FAP, ANKRD1, MMP9, FAM3C, MBP, VGLL3, C1R, IL1A, GPRC5B, ADAM19, FST, SLC1A3, ITGAV, LOXL4, SNN, NMT2, TENT5C, PEG10, COL4A1, GDF5, TGFB2, PIK3CD, ADORA2A, TIMP3, TNFRSF1B, IL7R, KCTD12, MYLK, CALB2, HAPLN3, LRP5, COL13A1, SLC22A3, NCOR2, MORC4, G6PD, E2F7, TXK, LY6E, HLA-DPB1, CIITA, CLDN2, VSIR, FZD7, COL4A2, PDE4B, ITGA2, S100A2, NXPH4, BPGM, BIRC3, CNN1, SLCO4A1, ALDH3B1, FOSL2, EVI2A, NET1, SLC46A3, LTBP2, HMOX1, NR2F2, TPM1, ELF3, PTPRG, ARHGAP29, TNFRSF21, OTUB2, PLCXD1, PHLDA2, TXNRD1, COL9A2, CCDC71L, CLTCL1, ODAPH, COL1A1, SULT1A4, MALL, PTPRK, AJUBA, IFIT3, CTSD, LCP1, AREG, ASAP3, ADAMTS15, PGF, ID1, HYI, RASD1, TMEM154, CPE, ADGRF1, SRRD, EML1, GSR, SLC37A2, APLN, ARFGAP1, TNFRSF19, GPRC5A, SGSM2, CYGB, ADORA2B, AVPI1, WT1, NXN, TNFSF10, P3H2, SNAI1, TSPAN9, PAG1, ZFP36L1, PBX1, SOX9, STMN3, DUSP6, PDZK1IP1, PARD6B, EFR3B, SPRY1, FAT4, ZNF365, CEMIP, PLPP3, TBC1D8, INSIG1, HLA-DRA, CPA4, TFPI2, PDE7B, PDGFB, FAM20C, MYH15, TBC1D12, ATP1B1, RBM47, ROBO4, PLAC8, GPAT3
Column: 41598_2021_94514_MOESM5_ESM.xls-Sheet0-Unnamed_5
Caption: potential miRNA–mRNA regulatory networks triggered by TGFβ in TNBC, we performed miRNA sequencing in BT-**5**  Supplementary Table S5

Genes (180): CCDC71L, ROBO4, TXNRD1, FST, SLCO4A1, INSIG1, MYLK, PHLDA2, PEG10, EPHB2, FZD7, SKIL, SMURF2, ITGA2, IL7R, GDF5, STMN3, LY6E, TPM1, FRMD6, PGF, ALDH3B1, COL9A2, FOSL2, PDGFB, PLCXD1, ARHGAP29, NCOR2, RARRES2, MMP9, VSIR, ODAPH, SLC37A2, ITGAV, PDE7B, PIK3CD, TGFB2, ASAP3, TNFRSF21, PDE4B, FAP, FAT4, SRRD, COL13A1, BPGM, CEMIP, CRISPLD2, EREG, RAB27B, USP43, ADAMTS15, SLC22A3, MBP, COL4A2, OTUB2, NET1, JUNB, NT5E, CTSD, AIF1L, COL4A1, PTGES, FOXS1, LPAR1, TBC1D12, GSR, NGFR, LYPD6B, ATP1B1, PTPRG, ADAM19, P3H2, PIK3IP1, MORC4, PLPP3, PDZK1IP1, SNN, SNAI1, HLA-DRB5, MALL, SPRY1, AGFG2, SGSM2, FAM20C, FBXO32, HLA-DPB1, WT1, MYO10, PPP1R14B, C1R, NXPH4, S100A2, MARCHF4, ARFGAP1, NMT2, CLDN2, GPRC5B, ADGRF1, VGLL3, PGM2L1, TSPAN9, GPRC5A, TFPI2, GPAT3, CYGB, CLTCL1, PDGFA, DDIT4, FCMR, ANKRD1, CNN1, GPA33, CALB2, NR2F2, RBM47, FURIN, CPA4, AJUBA, HYI, SLC43A3, RRAD, HMOX1, SLC46A3, SERTAD2, FAM3C, AREG, TBC1D8, ZNF365, PTPRK, MYH15, HAPLN3, TNFRSF19, COL1A1, AVPI1, E2F7, COL5A1, G6PD, PARD6B, OLFML2A, TMEM154, IL1A, ZFP36L1, NXN, ELF3, RASD1, DUSP6, MAP3K1, TIMP3, CPE, SLC1A3, PLAC8, ID3, LTBP2, CIITA, IFIT3, TNFSF10, APLN, TXK, KLF15, PBX1, BIRC3, LRP5, ADORA2B, EML1, EVI2A, UCN2, IL11, TNFRSF1B, PAG1, LOXL4, ADORA2A, LCP1, SLC26A2, SOX9, CABLES1, TENT5C, EFR3B, HLA-DRB1, HLA-DRA, KCTD12
Column: 41598_2021_94514_MOESM5_ESM.xls-Sheet0-Unnamed_6
Caption: potential miRNA–mRNA regulatory networks triggered by TGFβ in TNBC, we performed miRNA sequencing in BT-**5**  Supplementary Table S5

Paper: PMC8322425
